Paper: PMC11130440
Source: Rummagene, which extracts columns of genes from supplementary tables. Genes are given as human symbols even where the study used another organism, and not in the table's order.

Column: Table3.XLSX-Sheet1-Unnamed_1; Table3.XLSX-Sheet2-PCAT18
Genes (712): AAK1 ABAT ABCB5 ABHD11 ABHD2 ABI3BP ACACB ACADSB ACOT13 ACTA2 ACTN1 ACTR3B ACVR2B ACY1 ADAMTS20 ADAMTS9 ADGRF1 ADGRF4 ADGRL2 ADGRV1 ADH7 ADM2 ADRA2B ADRB2 AGR2 AKAP14 AKR1B1 AKR1B10 AKR1C2 AKR1C3 AKR7A3 ALDH3A1 ALDH3B1 ALDH3B2 ALDH6A1 ALS2CL ALX1 AMER3 AMZ1 ANAPC10 ANHX ANK3 ANKRD18B ANO5 ANXA1 ANXA2 ANXA3 ANXA5 APELA AQP12B ARAP2 ARFGEF3 ARHGAP23 ARHGAP44 ARHGEF28 ARHGEF7 ARPC2 ARSJ ASRGL1 ATG9A ATP5PF ATP6V0A4 ATP8A1 AXL B3GALT1 B3GNT3 B3GNT5 BAIAP2 BEND4 BEX2 BICC1 BMP1 BRI3 BSN BTBD10 CABS1 CABYR CACNA1D CACNA1E CACNG6 CAGE1 CALD1 CALU CAMTA1 CAPN1 CAPN2 CAPN3 CASP1 CASP4 CATSPERT CAV1 CAV2 CAVIN1 CBLC CBR1 CBR3 CBX2 CCDC172 CCDC80 CCN1 CCN2 CD44 CD58 CD59 CDA CDC42 CDH22 CDH23 CDY2A CECR2 CELF3 CELF5 CENPV CEP112 CER1 CERCAM CFAP44 CFL2 CHDH CHMP4C CHST3 CKAP4 CKMT1B CLDN4 CLGN CLIC1 CLIP4 CLMN CLMP CLYBL CMBL CNGA3 CNGB1 CNKSR2 CNMD CNTN1 COBL COG6 COL8A1 COL9A3 COPZ2 CORO1C COTL1 CPEB3 CPT2 CPTP CREB3L1 CRIM1 CRIPTO CRYAB CRYBG2 CRYL1 CRYM CSMD3 CSRNP3 CST6 CT45A7 CTAG2 CTAGE1 CTNND2 CTSA CTSH CYB5R3 CYP2A6 CYP2C9 CYP4F11 CYP4F3 DCAF6 DCST1 DCT DCXR DDC DDR1 DEFB106A DEFB118 DEFB121 DEFB127 DEFB129 DELE1 DERA DHRS1 DHRS11 DIPK1B DKK1 DKK3 DLGAP1 DMRTC2 DNAJC12 DNAJC6 DNMT3B DPP10 DPP4 DPPA4 DSTN DTX4 DUSP8 DYNC1I1 EDEM3 EDNRB EEF1AKMT3 EFCAB5 EHD2 EIF4E ELAPOR1 ELAVL2 ELFN2 ELMOD2 EMP3 ENOSF1 ENTPD5 EPHA1 EPHB3 EPS8L1 ESRP1 ESRRA ETFDH EXOC6 EZR F3 F5 FA2H FAAH FAM114A1 FAM13A FAM47A FAM9B FAS FAXC FBP1 FBXO25 FERMT1 FHL1 FKBP1B FLII FLNC FMC1 FMN2 FMO5 FOSL1 FOXH1 FOXN4 FOXP2 FPGT-TNNI3K FRMD3 FRMD6 FRMD8 GABRB3 GALNT13 GALNT5 GALNT7 GARIN1B GAS2L2 GCLM GGT6 GGTLC1 GJA10 GJB1 GJB3 GJD2 GNA14 GNB5 GNG4 GOLGA6L22 GPC4 GPER1 GPM6B GPNMB GPR137B GPR143 GPR158 GPR160 GPRC5A GPRC5C GPSM1 GPX2 GRIK5 GRK2 GSTK1 GSTZ1 HAGH HDAC1 HECW1 HEG1 HGD HMGCL HMGCS2 HNF1B HOXA13 HPN HRH4 HS6ST2 HSD17B2 HSPB6 HTATIP2 ICA1 IFNA16 IFT43 IFT88 IGF2BP3 IGFBP7 IL18 IL1A IQUB IRF4 ITGB3 ITPK1 ITSN1 JAKMIP3 JOSD2 KANK2 KCND3 KCNK1 KCNN1 KCTD1 KDELR3 KIF26A KIF5C KIR2DL1 KIR2DS4 KLC4 KLK10 KLK11 KLK4 KLK6 KLK7 KLK8 KRT17 KRT7 KRTAP19-1 KRTAP3-3 KRTAP9-8 L1TD1 LAD1 LAMA3 LAMB3 LARP6 LCE1E LCN2 LCNL1 LETM2 LGALS1 LGALS3 LIMCH1 LIMS2 LIN28A LIN28B LINGO1 LMNA LMNTD1 LMO7 LMOD1 LOXL2 LRRC63 LY6K LYPD6B MACC1 MADCAM1 MAGEA12 MAGEA2B MAGEA3 MAGI1 MAGI2 MAL2 MAP1LC3C MAP3K10 MAP7 MARVELD1 MBNL1 MCF2L MCF2L2 MED12L MEGF10 MEP1A MET MFSD12 MGAM MGST2 MITF MLANA MLF1 MOAP1 MPC2 MPZL2 MROH2B MRS2 MSI2 MSRB3 MTIF3 MUC1 MUC5B MUCL1 MXRA7 MYB MYDGF MYEF2 MYL12A MYL9 MYLK MYO10 MYOF MYOZ3 MYT1L NAALAD2 NALF2 NANOGP8 NCAM2 NCAN NDFIP2 NECTIN4 NEK10 NELL2 NETO1 NEXN NFIC NFIX NGEF NHERF4 NIT1 NKX1-1 NKX3-1 NLGN4X NMRK2 NQO1 NR3C2 NR4A3 NRG1 NRSN1 NRXN1 NT5DC1 NUAK1 NUCB2 NUDT16L1 NUP93 NXPE3 ODF4 OGDHL OR10A3 OR12D3 OR1J2 OR2C3 OR2H1 OR51B4 OR8G1 OSMR OTX2 P2RX7 P3H2 P4HTM PAAF1 PAG1 PAIP2B PAK5 PALLD PAM PANX2 PAPSS2 PARVA PAX3 PAX8 PBLD PCBD2 PCDHB15 PCDHB2 PCK2 PCNX2 PDE1C PEA15 PENK PEX13 PGBD5 PGM5 PHC1 PHEX PHF7 PIANP PIR PLAAT1 PLCL1 PLEK2 PLEKHA6 PLOD3 PLP2 PLS1 PLSCR3 PNMA8A POLR1B POM121L12 POPDC1 POT1 POU4F2 POU5F1B PPL PPM1E PPP1R3C PPP1R9A PPP2R2D PROM2 PROSER2 PRR15 PRR16 PRSS2 PRSS23 PRSS3 PSAPL1 PSG1 PSORS1C1 PTCH1 PTPRH PTPRN2 PTPRR PTPRZ1 PXMP2 RAB17 RAB25 RAI1 RAP1GAP RBFOX1 RBKS RBM47 RBP4 RBPMS2 RCC2 REEP6 REG4 RETSAT RGS2 RGS7 RIMKLA RIMS1 RNF207 RNF39 RNFT2 RORC RPH3AL RPS29 RRAD RRAS RSPH1 S100A10 S100A11 S100A14 S100A2 S100A6 SACK1H SAGE1 SALL4 SAMD13 SBK1 SCG3 SCGB3A2 SCIN SCN10A SCN2A SCP2 SDHB SEC16B SELENBP1 SEPHS1 SEPHS2 SERTAD4 SFN SFRP2 SFXN3 SGPL1 SH2D3A SH3GL3 SHISA3 SIDT1 SKIDA1 SLAIN1 SLC16A3 SLC16A9 SLC22A25 SLC25A31 SLC34A3 SLC35F3 SLC39A6 SLC44A4 SLC45A2 SLC4A11 SLC4A8 SLC5A7 SLC67A1 SLC7A11 SLC7A3 SLC8A3 SLPI SMIM2 SMIM21 SOHLH2 SOX2 SOX6 SPAG11A SPATS2L SPHK1 SQOR SRC SRCIN1 SRRM4 SRXN1 SSX2 ST14 ST3GAL3 STMN4 STRBP STRIP2 SULT4A1 SVOP SYBU SYDE1 SYNC SYNPO2 SYT13 SYT14 SYT15 SYTL1 TAAR2 TACSTD2 TALDO1 TAS2R38 TAX1BP3 TBC1D16 TBC1D2 TCEAL3 TCN1 TCTN1 TDRKH TECTA TENT5B TERB2 TERF1 TEX15 TEX28 TFF1 TFF3 TGFA TGFB1I1 TGM1 TIMP1 TMCO5A TMEM132A TMEM139 TMEM140 TMEM190 TMEM219 TMEM53 TMEM95 TMPRSS13 TMPRSS15 TNFRSF11A TNS1 TOX3 TP73 TPD52 TPD52L3 TPM2 TPSG1 TRAM2 TRIM24 TRIM29 TRIM63 TRIM71 TRNP1 TRPM1 TRPV1 TSC22D1 TSPAN1 TSPAN8 TSPEAR TSPO TST TUBA4A TUNAR TXNRD1 TYR TYRP1 UBE3D UCHL1 UCHL3 UGGT2 UGT1A5 UGT8 ULBP2 UNC5B UNC80 USF1 USH1G UTS2R VGLL1 VPS16 VSTM2A VSTM4 WDR12 WFDC9 WNK2 WSCD1 WWTR1 ZBTB7C ZEB2 ZFP69B ZIM3 ZMAT4 ZNF583 ZNF589 ZNF598 ZNF711 ZNHIT1 ZNRF4 ZPLD1 ZSCAN10 ZSWIM5 ZYX

Column: Table3.XLSX-Sheet3-KCTD1
Genes (710): AAK1 ABAT ABCB5 ABHD11 ABHD2 ABI3BP ACACB ACADSB ACOT13 ACTA2 ACTN1 ACTR3B ACVR2B ACY1 ADAMTS20 ADAMTS9 ADGRF1 ADGRF4 ADGRL2 ADGRV1 ADH7 ADM2 ADRA2B ADRB2 AGR2 AKAP14 AKR1B1 AKR1B10 AKR1C2 AKR1C3 AKR7A3 ALDH3A1 ALDH3B1 ALDH3B2 ALDH6A1 ALS2CL ALX1 AMER3 AMZ1 ANAPC10 ANHX ANK3 ANKRD18B ANO5 ANXA1 ANXA2 ANXA3 ANXA5 APELA AQP12B ARAP2 ARFGEF3 ARHGAP23 ARHGAP44 ARHGEF28 ARHGEF7 ARPC2 ARSJ ASRGL1 ATG9A ATP5PF ATP6V0A4 ATP8A1 AXL B3GALT1 B3GNT3 B3GNT5 BAIAP2 BEND4 BEX2 BICC1 BMP1 BRI3 BSN BTBD10 CABS1 CABYR CACNA1D CACNA1E CACNG6 CAGE1 CALD1 CALU CAMTA1 CAPN1 CAPN2 CAPN3 CASP1 CASP4 CATSPERT CAV1 CAV2 CAVIN1 CBLC CBR1 CBR3 CBX2 CCDC172 CCDC80 CCN1 CCN2 CD44 CD58 CD59 CDA CDC42 CDH22 CDH23 CDY2A CECR2 CELF3 CELF5 CENPV CEP112 CER1 CERCAM CFAP44 CFL2 CHDH CHMP4C CHST3 CKAP4 CKMT1B CLDN4 CLGN CLIC1 CLIP4 CLMN CLMP CLYBL CMBL CNGA3 CNGB1 CNKSR2 CNMD CNTN1 COBL COG6 COL8A1 COL9A3 COPZ2 CORO1C COTL1 CPEB3 CPT2 CPTP CREB3L1 CRIM1 CRIPTO CRYAB CRYBG2 CRYL1 CRYM CSMD3 CSRNP3 CST6 CT45A7 CTAG2 CTAGE1 CTNND2 CTSA CTSH CYB5R3 CYP2A6 CYP2C9 CYP4F11 CYP4F3 DCAF6 DCST1 DCT DCXR DDC DDR1 DEFB106A DEFB118 DEFB121 DEFB127 DEFB129 DELE1 DERA DHRS1 DHRS11 DIPK1B DKK1 DKK3 DLGAP1 DMRTC2 DNAJC12 DNAJC6 DNMT3B DPP10 DPP4 DPPA4 DSTN DTX4 DUSP8 DYNC1I1 EDEM3 EDNRB EEF1AKMT3 EFCAB5 EHD2 EIF4E ELAPOR1 ELAVL2 ELMOD2 EMP3 ENOSF1 ENTPD5 EPHA1 EPHB3 EPS8L1 ESRP1 ESRRA ETFDH EXOC6 EZR F3 F5 FA2H FAAH FAM114A1 FAM13A FAM47A FAM9B FAS FAXC FBP1 FBXO25 FERMT1 FHL1 FKBP1B FLII FLNC FMC1 FMN2 FMO5 FOSL1 FOXH1 FOXN4 FOXP2 FPGT-TNNI3K FRMD3 FRMD6 FRMD8 GABRB3 GALNT13 GALNT5 GALNT7 GARIN1B GAS2L2 GCLM GGT6 GGTLC1 GJA10 GJB1 GJB3 GJD2 GNA14 GNB5 GNG4 GOLGA6L22 GPC4 GPER1 GPM6B GPNMB GPR137B GPR143 GPR158 GPR160 GPRC5A GPRC5C GPSM1 GPX2 GRIK5 GRK2 GSTK1 GSTZ1 HAGH HDAC1 HECW1 HEG1 HGD HMGCL HMGCS2 HNF1B HOXA13 HPN HRH4 HS6ST2 HSD17B2 HSPB6 HTATIP2 ICA1 IFNA16 IFT43 IFT88 IGF2BP3 IGFBP7 IL18 IL1A IQUB IRF4 ITGB3 ITPK1 ITSN1 JAKMIP3 JOSD2 KANK2 KCND3 KCNK1 KCNN1 KDELR3 KIF26A KIF5C KIR2DL1 KIR2DS4 KLC4 KLK10 KLK11 KLK4 KLK6 KLK7 KLK8 KRT17 KRT7 KRTAP19-1 KRTAP3-3 KRTAP9-8 L1TD1 LAD1 LAMA3 LAMB3 LARP6 LCE1E LCN2 LCNL1 LETM2 LGALS1 LGALS3 LIMCH1 LIMS2 LIN28A LIN28B LINGO1 LMNA LMNTD1 LMO7 LMOD1 LOXL2 LRRC63 LY6K LYPD6B MACC1 MADCAM1 MAGEA12 MAGEA2B MAGEA3 MAGI1 MAGI2 MAL2 MAP1LC3C MAP3K10 MAP7 MARVELD1 MBNL1 MCF2L MCF2L2 MED12L MEGF10 MEP1A MET MFSD12 MGAM MGST2 MITF MLANA MLF1 MOAP1 MPC2 MPZL2 MROH2B MRS2 MSI2 MSRB3 MTIF3 MUC1 MUC5B MUCL1 MXRA7 MYB MYDGF MYEF2 MYL12A MYL9 MYLK MYO10 MYOF MYOZ3 MYT1L NAALAD2 NALF2 NANOGP8 NCAM2 NCAN NDFIP2 NECTIN4 NEK10 NELL2 NETO1 NEXN NFIC NFIX NGEF NHERF4 NIT1 NKX1-1 NKX3-1 NLGN4X NMRK2 NQO1 NR3C2 NR4A3 NRG1 NRSN1 NRXN1 NT5DC1 NUAK1 NUCB2 NUDT16L1 NUP93 NXPE3 ODF4 OGDHL OR10A3 OR12D3 OR1J2 OR2C3 OR2H1 OR51B4 OR8G1 OSMR OTX2 P2RX7 P3H2 P4HTM PAAF1 PAG1 PAIP2B PAK5 PALLD PAM PANX2 PAPSS2 PARVA PAX3 PAX8 PBLD PCBD2 PCDHB15 PCDHB2 PCK2 PCNX2 PDE1C PEA15 PENK PEX13 PGBD5 PGM5 PHC1 PHEX PHF7 PIANP PIR PLAAT1 PLCL1 PLEK2 PLEKHA6 PLOD3 PLP2 PLS1 PLSCR3 PNMA8A POLR1B POM121L12 POPDC1 POT1 POU4F2 POU5F1B PPL PPM1E PPP1R3C PPP1R9A PPP2R2D PROM2 PROSER2 PRR15 PRR16 PRSS2 PRSS23 PRSS3 PSAPL1 PSG1 PSORS1C1 PTCH1 PTPRH PTPRN2 PTPRR PTPRZ1 PXMP2 RAB17 RAB25 RAI1 RAP1GAP RBFOX1 RBKS RBM47 RBP4 RBPMS2 RCC2 REEP6 REG4 RETSAT RGS2 RGS7 RIMKLA RIMS1 RNF207 RNF39 RNFT2 RORC RPH3AL RPS29 RRAD RRAS RSPH1 S100A10 S100A11 S100A14 S100A2 S100A6 SACK1H SAGE1 SALL4 SAMD13 SBK1 SCG3 SCGB3A2 SCIN SCN10A SCN2A SCP2 SDHB SEC16B SELENBP1 SEPHS1 SEPHS2 SERTAD4 SFN SFRP2 SFXN3 SGPL1 SH2D3A SH3GL3 SHISA3 SIDT1 SKIDA1 SLAIN1 SLC16A3 SLC16A9 SLC22A25 SLC25A31 SLC34A3 SLC35F3 SLC39A6 SLC44A4 SLC45A2 SLC4A11 SLC4A8 SLC5A7 SLC67A1 SLC7A11 SLC7A3 SLC8A3 SLPI SMIM2 SMIM21 SOHLH2 SOX2 SOX6 SPAG11A SPATS2L SPHK1 SQOR SRC SRCIN1 SRRM4 SRXN1 SSX2 ST14 ST3GAL3 STMN4 STRBP STRIP2 SULT4A1 SVOP SYBU SYDE1 SYNC SYNPO2 SYT13 SYT14 SYT15 SYTL1 TAAR2 TACSTD2 TALDO1 TAS2R38 TAX1BP3 TBC1D16 TBC1D2 TCEAL3 TCN1 TCTN1 TDRKH TECTA TENT5B TERB2 TERF1 TEX15 TEX28 TFF1 TFF3 TGFA TGFB1I1 TGM1 TIMP1 TMCO5A TMEM132A TMEM139 TMEM140 TMEM190 TMEM219 TMEM53 TMEM95 TMPRSS13 TMPRSS15 TNFRSF11A TNS1 TOX3 TP73 TPD52 TPD52L3 TPM2 TPSG1 TRAM2 TRIM24 TRIM29 TRIM63 TRIM71 TRNP1 TRPM1 TRPV1 TSC22D1 TSPAN1 TSPAN8 TSPEAR TSPO TST TUBA4A TUNAR TXNRD1 TYR TYRP1 UBE3D UCHL1 UCHL3 UGGT2 UGT1A5 UGT8 ULBP2 UNC5B UNC80 USF1 USH1G UTS2R VGLL1 VPS16 VSTM2A VSTM4 WDR12 WFDC9 WNK2 WSCD1 WWTR1 ZBTB7C ZEB2 ZFP69B ZIM3 ZMAT4 ZNF583 ZNF589 ZNF598 ZNF711 ZNHIT1 ZNRF4 ZPLD1 ZSCAN10 ZSWIM5 ZYX

Column: Table5.XLSX-Table_S4-TableS4_934_DEmRNAs_in_gallstone_samples
Genes (924): A1CF AADAC ABCA13 ABCB1 ABCB6 ABCC2 ABCC3 ABCD3 ABHD2 ABHD3 ACE2 ACMSD ACO2 ACP7 ACTA2 ACY3 ADAMTS10 ADAMTS2 ADAMTS4 ADAMTSL1 ADGRA2 ADGRF1 ADGRG1 ADGRG5 ADGRG7 ADGRV1 ADH1A ADH1C ADPRHL1 ADRA2A ADSS1 AEBP1 AFF2 AGMO AGPAT2 AGT AGXT2 AHCYL2 AICDA AK4 AKAP7 AKR1B10 AKR1B15 AKR1C1 AKR1C2 AKR1C3 AKR1C4 AKR7A3 ALB ALDH1A1 ALDH1A2 ALDH3A1 ALDH3A2 ALDOB ALKAL2 ALOX15B ALPK2 AMBP ANG ANGPTL4 ANK2 ANKRD37 ANKRD40CL ANKS4B ANO3 ANTXR1 ANXA1 ANXA4 ANXA9 AOX1 AP1M2 APCDD1 APLNR APLP1 APOA1 APOB APOH ARHGEF17 ARID5A ARL4C ARSD ASGR2 ASL ASPHD1 ASS1 ATF3 ATP10B ATP6V1B1 ATP8B2 AXDND1 B3GALT2 B3GALT5 B3GNT3 B3GNT9 B4GALNT2 BAAT BASP1 BBOX1 BCAR3 BCL2L14 BCL2L15 BCO1 BCO2 BDH1 BDNF BEGAIN BEX1 BEX2 BGN BIN1 BMAL2 BMF BMP3 BOC BRI3BP BRINP1 C11orf52 C11orf96 C14orf132 C1QTNF1 C1R C5orf46 C5orf63 C8A C8G C8orf34 C9orf152 CA13 CA2 CA4 CA9 CACNA1C CACNA2D3 CACNB1 CALD1 CALHM5 CALU CANT1 CASTOR1 CAV1 CAVIN1 CAVIN3 CBR1 CCDC102A CCDC141 CCDC170 CCDC175 CCDC178 CCDC70 CCDC80 CCK CCL15 CCL19 CCL2 CCN1 CCN2 CCNA1 CCND2 CCRL2 CD109 CD1D CD44 CD83 CD93 CDC42BPG CDC42EP3 CDC6 CDH11 CDH13 CDH18 CDH2 CDH3 CDHR2 CDKN2B CDR2L CDS1 CERCAM CERKL CES1 CFAP299 CFAP95 CFL2 CGREF1 CHKA CHMP4C CHP1 CHST12 CHST4 CHST8 CKMT1A CKMT1B CKMT2 CLDN7 CLEC11A CLRN3 CMBL CNGA1 CNN2 CNTFR COBL COL10A1 COL14A1 COL16A1 COL1A1 COL1A2 COL3A1 COL4A1 COL4A2 COL5A1 COL5A2 COL8A1 COL8A2 COMP CORO2A COX5A CPB2 CPNE2 CPZ CRABP2 CRB3 CRIP1 CRISPLD1 CRLF1 CRYAB CRYBG2 CSDC2 CSRP1 CST1 CTF1 CTHRC1 CTIF CTNND2 CTSH CXADR CXCL1 CXCL10 CXCR4 CYB5A CYP17A1 CYP1A1 CYP2A6 CYP2B6 CYP2C8 CYP2C9 CYP3A7 CYP4F11 CYP4F12 CYP4F3 CYP51A1 CYSRT1 DBI DCAF12L1 DCDC1 DCHS1 DEFB1 DEGS2 DEPDC1B DEPTOR DGKI DIO2 DKK3 DLK1 DLL4 DMPK DMRTA1 DPEP1 DPP10 DPYSL3 DUOX2 DUOXA2 DUSP1 DZIP1L ECM1 EDARADD EDIL3 EEF1A2 EEIG1 EFEMP1 EFNB1 EFNB2 EGF EGR1 EGR2 EGR3 EHD2 EHD3 ELFN2 ELOVL6 ELOVL7 EMP1 ENC1 ENDOG ENPP5 ENTPD1 ENTPD5 ENTPD8 EPB41L4B EPHA1 EPHA3 EPHB3 EPHX1 EREG ERG ERLN ERMP1 ERO1B ESRP2 ESRRA EXTL1 EYA1 F11R F13B F2 F2R F2RL1 F5 FA2H FADS2 FAHD1 FAM110C FAM167A FAM177B FAM3B FAM47E FAP FAT4 FBLIM1 FBXO28 FFAR4 FGA FGF10 FGF19 FGF5 FGF7 FGG FHDC1 FHL2 FHL3 FILIP1L FKBP10 FMO1 FN1 FOLH1 FOSB FOXA2 FOXS1 FRMD6 FRMPD1 FRZB FSTL1 FSTL3 FUT9 G6PD GABRB3 GAL3ST1 GALE GALNT12 GALNT3 GALNT4 GAP43 GAS2L3 GCHFR GCLC GCLM GCNT3 GCOM1 GGCT GGT1 GHRHR GIMD1 GJB2 GJB4 GJB5 GJB6 GLDC GLI2 GLOD5 GLRB GLT1D1 GLYATL1 GLYATL2 GNAZ GOT1 GPHA2 GPI GPR176 GPRC5A GPRC5C GPX2 GREM1 GRIK4 GRM7 GRP GRTP1 GSTA1 GSTA2 GTF3C6 GUCA2A GUCA2B GUCY1A2 GXYLT2 H2AC1 H2AC4 H2BC1 H2BC11 H4C13 HABP2 HAPLN3 HDHD3 HECW1 HEYL HGD HGF HHEX HHIP HHLA2 HIP1 HLA-DMB HMBS HMCN1 HMGCS2 HNRNPA1L3 HOMER1 HOOK1 HOPX HPGD HPN HSD11B1 HSD11B2 HSPA1A HSPA1B HSPB8 HTATIP2 HTR1B HTR2A HTR4 HTRA3 HYAL1 ICAM1 IDH1 IGF1 IGFALS IGFBP2 IGFBP7 IL1RN IL34 ILDR1 INHBA INMT IQANK1 IQGAP2 IRAG1 IRF4 ISG20 ISM1 ITGA11 ITGA5 ITGBL1 ITIH1 ITPRIP JAG1 JAM2 JCAD JPT1 JUNB JUND KCNIP3 KCNJ3 KCNK6 KCNS3 KIF21A KIRREL1 KLHL31 KLHL38 KLHL41 KLK6 KRT17 LACTB2 LAMA4 LAMP5 LBH LCN12 LDB3 LEPR LGALS1 LGALS2 LGALS9B LGALS9C LGR5 LHFPL2 LILRB2 LIMS3 LIN7A LINGO2 LIPG LMCD1 LMNA LNX2 LOXL1 LPAR3 LRAT LRG1 LRP1 LRP2 LRRC19 LRRN1 LRTM1 LTBP1 LTBP2 LTF LUM LYPD1 MACIR MAL2 MAP1B MAP3K7CL MAP7D2 MARVELD1 MARVELD3 MCRIP2 MCTP1 MDFI ME1 MED12L MEF2D MEIS3 MEX3B MFAP2 MFGE8 MGAM MGAT3 MGP MGST1 MGST2 MIA MKX MLEC MMEL1 MMP11 MMP2 MMP23B MOXD1 MSC MSMO1 MSN MSRB3 MTFP1 MUC13 MUC20 MUCL3 MXRA5 MXRA8 MYH1 MYH10 MYH2 MYLK3 MYO5B MYORG MYZAP NAB1 NALCN NAT8 NAV2 NAV3 NBL1 NCS1 NDST4 NELL1 NFATC1 NGFR NHERF1 NINJ2 NIPAL1 NKD2 NLRP1 NOTCH3 NOX4 NPAS2 NPBWR1 NPC1L1 NPY NQO1 NR0B2 NR4A1 NR4A3 NRCAM NRK NRN1 NUAK1 NUDT4B OCIAD2 OGDHL OLFM2 OLFML2B OSGIN1 P3H3 PAK3 PALLD PALM PALM3 PAPLN PAPPA2 PARD6B PATJ PCK2 PCLO PDE10A PDGFRB PDK4 PDLIM3 PDLIM4 PDLIM7 PDZK1 PEA15 PEG10 PENK PERP PGD PHACTR3 PHEX PHGR1 PHLDA2 PHLDB1 PHYH PHYHIPL PIEZO2 PIR PKD1L1 PLA2G2A PLCG2 PLCXD2 PLD1 PLEKHA4 PLEKHG6 PLG PLIN2 PLIN5 PLLP PLSCR3 PON1 PON3 PPARGC1A PPARGC1B PPDPF PPFIA2 PPM1K PPP1R13L PPP1R14D PPP1R1C PPP1R36 PRICKLE1 PRND PRR13 PRR5-ARHGAP8 PRRX2 PRSS3 PSCA PSG5 PSMA6 PTGR1 PTGS2 PTK7 PTPRH PTPRR PTPRT PUDP PWWP2B PXDN PXMP2 RAB27B RAB31 RAB3B RAB3IP RAP1GAP RAPGEFL1 RASGRP2 RASL11B RASSF6 RBP2 RBP4 RCAN1 RCN3 RDH12 REEP6 RFX2 RGS1 RGS16 RGS4 RHOU RIMS1 RND3 RNF24 ROBO1 ROBO2 ROR2 RPS28 RRAD RSPH1 RUNX1 S100A13 SACK1D SAMD12 SAMD14 SCARB1 SCARF2 SCG2 SCGB2A1 SCGB3A1 SCHIP1 SDC1 SDCBP2 SEL1L3 SELE SEMA5B SEMA6C SERPINA6 SERPINE1 SERPINE2 SERPINF1 SEZ6L2 SFRP2 SFRP4 SFTA2 SGCA SGK2 SH3YL1 SHH SHISA9 SHROOM3 SLC10A2 SLC10A5 SLC12A7 SLC13A1 SLC13A2 SLC15A1 SLC16A13 SLC17A1 SLC1A1 SLC22A25 SLC25A24 SLC25A25 SLC25A34 SLC26A3 SLC27A2 SLC2A10 SLC2A3 SLC30A10 SLC30A2 SLC36A2 SLC37A4 SLC38A3 SLC38A5 SLC3A1 SLC43A1 SLC47A1 SLC51A SLC5A1 SLC5A11 SLC6A19 SLC6A9 SLC7A11 SLC9A3 SLCO1B1 SLPI SMAD7 SMCO4 SMIM31 SMIM41 SMN2 SMPD3 SNX31 SOCS3 SOD3 SORD SOWAHB SOX17 SPACA4 SPARC SPARCL1 SPINK1 SPNS2 SPOCK1 SPP1 SPR SPRED3 SRXN1 SSTR5 ST3GAL5 ST6GALNAC5 STAP2 STARD5 STC1 STC2 STMN2 STON1-GTF2A1L STYK1 SUGCT SULF2 SULT1C4 SULT2B1 SUSD5 SWAP70 SYCP2 SYT13 SYT8 TAFA5 TAMALIN TAT TBKBP1 TBX18 TCF21 TCN2 TEAD4 TEDC1 TENM2 TENT5C TES TFCP2L1 TFR2 TGFA TGFB2 TGFB3 TGM2 THBS1 THBS2 THBS4 THSD7B THY1 TIMP1 TIMP2 TKT TM4SF4 TM7SF2 TMCO5A TMEM119 TMEM132A TMEM132E TMEM141 TMEM144 TMEM151A TMEM163 TMEM200A TMEM37 TMEM45A TMEM45B TMEM54 TMIGD3 TNFRSF11B TNFSF18 TNXB TPD52L1 TPM4 TPPP3 TPRN TRABD2B TREH TREX1 TREX2 TRIM14 TRIM9 TRMT10A TRMT9B TRNP1 TRPM3 TRPV3 TRPV4 TRPV6 TSLP TSPAN8 TSPAN9 TST TTN TTR TUBB3 TXN TYRP1 UGT1A1 UGT1A3 UGT1A4 UGT1A5 UGT1A6 UGT1A7 UGT1A8 UGT1A9 UGT2A3 UGT2B10 UGT2B11 UGT2B15 UGT2B17 UGT2B28 UGT2B7 UGT8 UNC13C UNC93A VAMP8 VARS2 VCAN VEGFA VIM VIPR1 VNN1 VSTM2L VTN VWA5B1 VWA7 WIPF3 WWC2 WWTR1 XDH XKR9 ZC3HAV1L ZDHHC23 ZEB1 ZFP36L1 ZMYND10 ZNF117 ZNF16 ZNF281 ZNF365 ZNF521 ZNF726 ZNF85 ZP3 ZSCAN31
